Source: Rummagene, which extracts columns of genes from supplementary tables. Genes are given as human symbols even where the study used another organism, and not in the table's order.

Genes (5): BGLAP, GAPDH, KDR, PECAM1, RUNX2
Column: 13287_2019_Article_1464.nxml--Gene
Caption: was synthesized by Reverse Transcription kit (Toyobo Life Science, Japan). Expression of VEGFR2, VWF, CD3**1**  List of primer sequences used in this studyVEGFR2vWFCD31OCNRUNX2COLIGAPDH

Paper: PMC6915868
